Source: Rummagene, which extracts columns of genes from supplementary tables. Genes are given as human symbols even where the study used another organism, and not in the table's order.

Genes (177): GORAB PKD1L2 TRIM16 GNPDA1 FASTKD2 LMO1 KRTAP20-3 ZNF83 WIPF3 FANCD2OS CROT S100A7 CRYGD OR4F16 KRT7 H3-5 ENDOD1 STAT4 ITFG2 ADTRP LDLRAD4 FGD4 ATMIN ZDHHC2 ATP5F1D AKAP10 GLCCI1 SIRT6 SORBS3 MSANTD2 MAFK TMEM217 DAOA COQ10B COLEC10 CCM2L DDX60 OXSM MAP3K2 HMGB1 NPVF TRIM13 SOSTDC1 SETD1A SLC26A3 PHLPP2 PARP4 LACC1 AHCTF1 BCAS4 LRIG2 GNAQ ZG16B LYSET RGS11 FKBP1A C2CD4D TRAK2 EWSR1 SIL1 IPO8 KDM4C TMEM171 CLEC9A SLC71A1 TSHZ2 RUBCN GRTP1 BID MS4A12 TFCP2L1 BCAS1 IGFBP7 RELCH ARHGAP42 UTP15 NFIB CCIN ABT1 HPGD PYROXD1 GTF2H3 HUS1 TAC1 HOMEZ IFT74 B4GAT1 DCST2 CA4 URGCP AKAP11 ZNF727 MRPL30 FBXL3 GNPNAT1 TTC23 CMC2 DNAJC1 BCAP29 DRAM1 C18orf21 SORT1 ARMC5 SCN4B AKAP19 ADAM28 GCSAM ALDH3A2 CMPK2 SPPL2A NTAQ1 NDUFS4 DNAJC14 KCNG1 ERICH6B SCAP CDC26 CCZ1 CARD6 C15orf61 OR4F29 ZNRF2 PAX9 ZSWIM6 UAP1 GANC MUC19 ADM2 CPNE6 RGCC TAS2R14 OSBPL2 OR12D2 H2BC5 KIFAP3 UMAD1 RAPGEF5 SLC2A13 CCNYL1 TRIL C1QTNF3 FAM184A PIWIL3 NEK10 BIRC2 LYPD5 LAMB1 KLHDC2 ABCA5 RALA SPDL1 BRMS1L LYPD8 PEX6 SCNN1B ERMN FSD1L GLS SNAI1 CPA4 SLPI SLC51B NSL1 IL1RAP C11orf98 VCPKMT CFAP69 CCDC93 PDIK1L TSGA10 EEPD1 R3HDM1 HEPACAM2 TTF1 NAPRT TRIM74 CCPG1
Column: bgac029_suppl_supplementary_tables.docx-6-Gene_Symbol
Caption: cribriform-type adenocarcinoma was statistically significantly higher in subgroup 1 versus 2 (P = 0.0002; **Supplementary Table 1**)  Click here for additional data file

Paper: PMC9234757
